Gene lists read by software from the paper's tables and supplementary files (Rummagene). Names were converted to human gene symbols, whatever the organism studied; row order is not kept.

Genes (19): DHCR7, SESN2, DDIT4, DUSP5, FDFT1, STC2, GAPDH, LSS, ASNS, FASN, DHCR24, PPARG, CHAC1, SREBF1, ATF4, TRIB3, DDIT3, CARS1, PCK2
Column: v1.xml-Table_2-Gene_Name

Paper: PMC13705401
